Paper: PMC8181090
Source: Rummagene, which extracts columns of genes from supplementary tables. Genes are given as human symbols even where the study used another organism, and not in the table's order.

Column: JO2021-9943465.nxml--Genes
Caption: (Figures 2(a) and 2(b)). The features and functions of these ARGs are summarized in **Table 2**  Characteristics of genes used for constructing risk modelARL8BUSP10AMBRA1LGALS8AKT1S1BNIP3VPS18SAFB2PTPRSCDK5MAPKAP1TBC1D14
Genes (12): AKT1S1, AMBRA1, ARL8B, BNIP3, CDK5, LGALS8, MAPKAP1, PTPRS, SAFB2, TBC1D14, USP10, VPS18
